Paper: PMC3128463
Source: Rummagene, which extracts columns of genes from supplementary tables. Genes are given as human symbols even where the study used another organism, and not in the table's order.

Column: pr200262q.nxml--STRING_ID
Caption: [30 mM TrisCl], 7 M urea, 2 M thiourea, 4% weight/volume (w/v) CHAPS and **1**CLTCATP6 V1AAP1B1COPATFRCSNX2SPG3AADFPFERL3ATP6 V1B2VAT1GDI2RAB5CM6PRBP1PDCD6IPCOPZ1CAPN8ARF5VCPMYH9MYO1FMYO9BMYH11TPM4ATG7FCGR3BANXA1ANXA4PICALMANXA2APOA1APOB48RPPIBERO1LHSPA5HSPA9HSP90AA1HSP90AB1CALRCANXP4HBRPSARPL11RPS3ENSG00000185078RPL12RPS7RPLP0RANCTSBTPP1RPN2RPN1GBE1DDOSTUGCGL1CATPRDX1PRDX5PDIA6ACSL1HSD17B4CES1ASAH1PLD3PDX6FASNPRKCSHGANABENO1IDH1GAAANXA11ANXA6C4ARTN4
Genes (71): ARF5, FCGR3B, RPS7, ATG7, PRDX5, MYO1F, PLD3, GAA, VCP, RPL11, ANXA2, PRDX1, HSD17B4, HSPA9, RAN, APOA1, ACSL1, CAPN8, TPP1, APOBR, VAT1, PDIA6, RPN2, GDI2, COPA, CALR, CLTC, IDH1, TFRC, PDCD6IP, RPS3, PLIN2, CES1, C4A, ASAH1, RAB5C, CAT, COPZ1, PLIN3, SNX2, CANX, ERO1A, MYH9, RPN1, PRKCSH, ATL1, FASN, CTSB, GBE1, ENO1, RPLP0, HSPA5, ANXA11, DDOST, MYH11, ANXA1, RPSA, RPL12, UGGT1, HSP90AB1, P4HB, AP1B1, HSP90AA1, PPIB, RTN4, ANXA6, TPM4, ANXA4, PICALM, GANAB, MYO9B
